Paper: PMC5094498
Source: Rummagene, which extracts columns of genes from supplementary tables. Genes are given as human symbols even where the study used another organism, and not in the table's order.

Column: JVIM-30-1167.nxml--Antibodies
Caption: A portion of the PBMCs from **1**  List of antibodies used for flow cytometryCD14CD16CD62LCD32CD11cCCR2CCR7CD43CX3CR1CXCR2
Genes (6): CCR2 CCR7 CD14 CXCR2 SELL SPN
